Gene lists read by software from the paper's tables and supplementary files (Rummagene). Names were converted to human gene symbols, whatever the organism studied; row order is not kept.

Genes (96): ACLY ACTA2 ACTB AKT1 ALDOA ATG16L1 ATG5 ATM BCL2 BECN1 BNIP3 BNIP3L CA9 CAT CAV1 CCN2 CLTC CNN2 COL1A1 COL1A2 CTSB CXCL12 CXCL8 CYBB EGFR EGLN1 ENO1 EPAS1 FAP FBP1 FGF2 FGF7 FOXO1 FOXO3 GAPDH GLS GLS2 GPD2 GPX4 GSN GUSB HGF HIF1A HK2 HMGCL HMGCS2 HPRT1 HSF1 IGF1R IGF2 IL10 IL17A IL1A IL6 LAMP1 LDHA LDHB MAP1LC3B MLXIP MMP2 MMP9 MXI1 NFKB1 NFKBIA NOX4 NRF1 P4HA1 PDGFRB PDK1 PFKFB3 PGK1 PGM1 PRDX1 PTEN SIRT3 SLC1A3 SLC2A3 SNCG SPARC TFAM TGFB1 TGFB2 TGFB3 TGFBR1 TGFBR2 TIGAR TIMP1 TKTL1 TNC TOMM20 TP53 TPI1 TPM2 TUBB VEGFA VIM
Column: 40170_2016_149_MOESM2_ESM.xlsx-Sheet1-Gene; 40170_2016_149_MOESM3_ESM.xlsx-Sheet1-Gene_Symbol

Genes (98): ACLY ACTA2 ACTB AKT1 ALDOA ATG16L1 ATG5 ATM BCL2 BECN1 BNIP3 BNIP3L CA9 CAT CAV1 CCN2 CLTC CNN2 COL1A1 COL1A2 CTSB CXCL12 CXCL8 CYBB EGFR EGLN1 ENO1 EPAS1 FAP FBP1 FGF2 FGF7 FOXO1 FOXO3 GAPDH GLS GLS2 GPD2 GPX4 GSN GUSB HGF HIF1A HK2 HMGCL HMGCS2 HPRT1 HSF1 IGF1R IGF2 IL10 IL17A IL1A IL6 LAMP1 LDHA LDHB MAP1LC3B MLXIP MMP2 MMP9 MXI1 NFKB1 NFKBIA NOS2 NOS3 NOX4 NRF1 P4HA1 PDGFRB PDK1 PFKFB3 PGK1 PGM1 PRDX1 PTEN SIRT3 SLC1A3 SLC2A3 SNCG SPARC TFAM TGFB1 TGFB2 TGFB3 TGFBR1 TGFBR2 TIGAR TIMP1 TKTL1 TNC TOMM20 TP53 TPI1 TPM2 TUBB VEGFA VIM
Column: 40170_2016_149_MOESM4_ESM.xlsx-Sheet1-Gene_Symbol

Paper: PMC4857335
